Paper: PMC12550311
Source: Rummagene, which extracts columns of genes from supplementary tables. Genes are given as human symbols even where the study used another organism, and not in the table's order.

Column: main.nxml-Table_1-Protein_name
Genes (12): IPO9, IMPDH2, LMNB1, FAM133B, MED26, CBS, EIF6, PCNA, DDOST, SYMPK, JOSD2, GIGYF2
